Gene lists read by software from the paper's tables and supplementary files (Rummagene). Names were converted to human gene symbols, whatever the organism studied; row order is not kept.

Genes (12): EPOR ALAD FECH RPS19 ACTB HBZ HBA1 HBA2 HBD SLC4A1 ALAS2 HBM
Column: HEM3-9-e70131-s003.pdf-1-Gene; HEM3-9-e70131-s003.pdf-1-ENSEMBL

Paper: PMC12005213
